Paper: PMC4369767
Gene lists read by software from the paper's tables and supplementary files (Rummagene). Names were converted to human gene symbols, whatever the organism studied; row order is not kept.

Column: v1.xml-Table_3-Transporter
Genes (8): ABCB11 ABCC3 ABCC4 SLC10A1 SLC10A2 SLCO1B1 SLCO1B3 SLCO2B1
